Gene lists read by software from the paper's tables and supplementary files (Rummagene). Names were converted to human gene symbols, whatever the organism studied; row order is not kept.

Genes (7): NEFL VEGFA BDNF MBP VSNL1 FABP3 CHI3L1
Column: tp2016252a.nxml--CSF_biomarker_pg_ml_1
Caption: YKL-40 (P=0.042), FABP3 (P=0.005) and VILIP-1 (P=0.006) than those biomarker negative for plaque pathology (**Table 3**)  Selected CSF biomarker mean values by plague pathology within APOEε4 carrier and non-carrier groupp-tautotal tauFABP3YKL-40VILIP-1neurogranin

Paper: PMC5545720
